Paper: PMC6957251
Gene lists read by software from the paper's tables and supplementary files (Rummagene). Names were converted to human gene symbols, whatever the organism studied; row order is not kept.

Column: v1.xml-Table_1-Gene
Genes (26): GTF3A, MDK, DNAJA1, LSM7, CD99, UQCR11, RPS15, U2AF1, PCMT1, CDKN1A, RAP1A, PCNT, NAP1L3, EEF2, LRRFIP1, RAB32, BZW1, SAT1, CIRBP, RABIF, PDCD2, PUM2, FAT1, PSMD1, BTG3, DTYMK
